Gene lists read by software from the paper's tables and supplementary files (Rummagene). Names were converted to human gene symbols, whatever the organism studied; row order is not kept.

Genes (6): CCL2 CD163 CD19 CD3E CD86 GATA3
Column: 13048_2022_Article_951.nxml--Gene_markers
Caption: and certain marker genes of immune cells, involving tumor-associated macrophage (TAM), M2 macrophages, T-helper **1**  Correlation analysis between UCP1 and related genes and markers of immune cells in ovarian cancerCD19CD3ECD86CCL2−0.224CD163−0.247−0.24GATA3

Paper: PMC8800348
